Paper: PMC12405630
Source: Rummagene, which extracts columns of genes from supplementary tables. Genes are given as human symbols even where the study used another organism, and not in the table's order.

Column: main.nxml-Table_1-Gene
Genes (9): SP1 BTF3 S1PR2 SNAI1 GAPDH SF1 S1PR3 NOTCH1 ATF3
